Gene lists read by software from the paper's tables and supplementary files (Rummagene). Names were converted to human gene symbols, whatever the organism studied; row order is not kept.

Genes (8): ALDH1A1 AXIN2 BMI1 DKK1 GAPDH LGR5 NANOG WIF1
Column: 13287_2023_3387_MOESM1_ESM.docx-3-Genes
Caption: Fresh tissues from patients receiving hysterectomy were obtained between November 20**1**  Additional file 1. Supplementary Tables. Table S1. Characteristics of endometrial cancer patients for EC organoid establishment. Table S2. Characteristics of samples for isolation of MSCs. Table S3. Primers for siRNAs. Table S4. Primers for qRT-PCR

Paper: PMC10249217
